Paper: PMC9000625
Gene lists read by software from the paper's tables and supplementary files (Rummagene). Names were converted to human gene symbols, whatever the organism studied; row order is not kept.

Column: molecules-27-02204.nxml--Enzyme
Caption: **Table 3**  Docking results of studied compounds and hydrogen bond interacting residuesCompound 8HDAC3HDAC8HDAC4HDAC6HDAC11
Genes (5): HDAC6 HDAC3 HDAC11 HDAC4 HDAC8
